Paper: PMC3967058
Gene lists read by software from the paper's tables and supplementary files (Rummagene). Names were converted to human gene symbols, whatever the organism studied; row order is not kept.

Column: 13238_2014_Article_30.nxml--Protein
Caption: associate with IR and to play a role in the insulin signaling pathway (Fig. **1**)  Proteins associated with the inputs and outputs of insulin receptorPositive modulatorsGlypican-4Negative modulatorsPTP1BTCPTPPTPRFPKCδPKCεGrb7Grb10Grb14SOCS1SOCS3SOCS6ENPP1AHSGAlternative substratesADRB2CalmodulinCEACAM1Dok1FABP4FAK1FRS2PTP1CSH2B1SH2B2STAT5BSYNCRIPSam68Vav3Proteins interacting with IR, but are not its substrates (Interactors)ARFhMAD2JAK1PLCγ1PTP1DRACK1SORBS1
Genes (22): SOCS1, FABP4, AHSG, ADRB2, STAT5B, FRS2, SORBS1, SOCS6, PTK2, PTPN1, PTPRF, RACK1, SYNCRIP, ENPP1, SH2B1, SOCS3, CEACAM1, KHDRBS1, JAK1, PTPN2, CDKN2A, SH2B2
